Source: Rummagene, which extracts columns of genes from supplementary tables. Genes are given as human symbols even where the study used another organism, and not in the table's order.

Genes (112): ANAPC5 ANAPC7 APPBP2 ASPH BBS4 CABIN1 CDC16 CDC23 CDC27 CFAP70 CNOT10 CRNKL1 CTR9 DNAAF4 EMC2 FICD FKBPL GPSM1 GPSM2 GTF3C3 IFIT1 IFIT1B IFIT2 IFIT3 IFIT5 IFT56 IFT70A IFT88 KDM6A KLC1 KLC2 KLC3 KLC4 LONRF1 LONRF3 LRP2BP NAA15 NAA16 NASP NCF2 NOXA1 ODAD4 OGT P3H2 P4HA1 P4HA2 PDCD11 PEX5 PEX5L PPP5C PRPF6 RAPSN RPAP3 SGTA SGTB SH3TC1 SH3TC2 SKIC3 SPAG1 SRP68 SRP72 ST13 STIP1 STUB1 SUGT1 TANC1 TMTC1 TMTC2 TMTC3 TMTC4 TOMM34 TOMM70 TONSL TRAPPC12 TTC1 TTC12 TTC13 TTC14 TTC16 TTC17 TTC19 TTC21A TTC21B TTC22 TTC23 TTC24 TTC27 TTC28 TTC29 TTC3 TTC32 TTC33 TTC36 TTC39A TTC39B TTC4 TTC5 TTC6 TTC7A TTC7B TTC8 TTC9 TTC9B TTC9C UNC45A UNC45B UTY WDTC1 XAB2 ZC3H7B ZFC3H1 ZMYND12
Column: mmc2.xlsx-Sheet1-Protein
Caption: Supporting Table S1

Genes (1730): A2M AAMP AARS1 ABCB1 ABCD3 ABCE1 ABCF1 ABCF2 ABHD10 ABRACL ACAA2 ACADM ACAP1 ACAT1 ACAT2 ACBD3 ACLY ACO2 ACOT7 ACOT9 ACOX1 ACP1 ACSL3 ACTA1 ACTB ACTBL2 ACTN1 ACTN4 ACTR1A ACTR2 ACTR3 ADCY4 ADH7 ADK ADRM1 ADSL ADSS2 AFG2A AFG3L2 AFP AGK AGL AGPAT1 AGPS AGXT2 AHCY AHCYL1 AHNAK AHNAK2 AHSA1 AHSG AIFM1 AIMP1 AIMP2 AK1 AK2 AKAP1 AKAP12 AKR1B1 AKR7A2 AKT1S1 ALB ALDH16A1 ALDH18A1 ALDH1B1 ALDH2 ALDH3A2 ALDH7A1 ALDH9A1 ALDOA ALDOC ALOX12B ALYREF AMOT ANKRD17 ANP32A ANP32B ANP32E ANXA1 ANXA11 ANXA2 ANXA5 ANXA7 AP1B1 AP2A1 AP2B1 AP2M1 AP2S1 AP3B1 AP3D1 APEH APEX1 API5 APMAP APOA1 APOC3 APOD APRT ARCN1 ARF1 ARF4 ARF5 ARG1 ARHGAP26 ARHGDIA ARL1 ARL6IP1 ARMC6 ARPC1A ARPC1B ARPC2 ARPC4 ASAP2 ASNS ASPDH ASPH ASPRV1 ATAD3A ATG3 ATIC ATL2 ATL3 ATP13A1 ATP1A1 ATP1B3 ATP2A2 ATP2B4 ATP5F1A ATP5F1B ATP5F1C ATP5F1D ATP5ME ATP5MF ATP5MG ATP5MK ATP5PB ATP5PD ATP5PF ATP5PO ATP6V1A ATP6V1B2 ATP6V1F ATP6V1G1 ATR ATXN10 ATXN2L AZGP1 BAG2 BAG6 BANF1 BASP1 BAX BCAS2 BCCIP BCS1L BID BIRC2 BIRC6 BLMH BLOC1S2 BNIP1 BPIFA1 BPNT1 BRAT1 BSG BTF3 BTF3L4 BUB3 BYSL BZW1 C1QBP C3 C3orf38 C8orf33 CA2 CACYBP CAD CALD1 CALM1 CALML3 CALML5 CALR CALU CAMK2D CAMLG CAND1 CANX CAP1 CAPN1 CAPNS1 CAPRIN1 CAPZA1 CAPZA2 CAPZB CARM1 CARS1 CASP14 CAST CBR1 CBX3 CC2D2B CCAR1 CCAR2 CCDC124 CCDC47 CCDC50 CCDC6 CCDC78 CCND1 CCT2 CCT3 CCT4 CCT5 CCT6A CCT7 CCT8 CD276 CD2AP CDC37 CDC42 CDH19 CDIPT CDK1 CDK2 CDKN2A CDKN2C CDR2 CDSN CDV3 CEP290 CFAP20 CFL1 CHCHD3 CHERP CHMP4A CHMP5 CHMP6 CIAO1 CIP2A CIRBP CISD1 CISD2 CKAP4 CKAP5 CKB CLGN CLIC1 CLIC3 CLIC4 CLINT1 CLNS1A CLPTM1 CLTA CLTB CLTC CMYA5 CNBP CNDP2 CNN3 CNOT1 CNOT2 CNOT7 CNOT9 CNP CNPY2 COA4 COA6 COLGALT1 COMT COPA COPB1 COPB2 COPE COPG1 COPG2 COPS3 COPS4 COPS6 COPS7A COPS7B COPZ1 COX11 COX17 COX4I1 COX5A COX5B COX6B1 COX7A2 COXFA4 CPNE1 CPOX CPSF6 CPSF7 CREG1 CRTAP CRYAB CS CSDE1 CSE1L CSN1S1 CSN2 CSN3 CSNK1A1L CSNK2A1 CSNK2B CSTA CSTB CSTF2 CSTF3 CTBP1 CTH CTNNA1 CTNND1 CTPS1 CTTN CUL1 CUL4B CUL5 CUTA CYB5A CYB5B CYB5R3 CYC1 CYCS CYFIP2 CYRIB DAD1 DAP3 DARS1 DARS2 DBI DCD DCTN1 DCTN2 DCTPP1 DCXR DDB1 DDI2 DDOST DDRGK1 DDT DDX1 DDX17 DDX19B DDX21 DDX39B DDX3X DDX41 DDX46 DDX5 DDX6 DEK DERA DFFA DHCR24 DHCR7 DHFR DHX15 DHX30 DHX9 DIABLO DIAPH1 DIS3 DLAT DLD DLST DNAJA1 DNAJA2 DNAJA3 DNAJB1 DNAJB11 DNAJC11 DNAJC2 DNAJC7 DNAJC9 DNHD1 DNM1L DNM2 DNPH1 DPH5 DPM1 DPY30 DPYSL2 DPYSL3 DRAP1 DRG1 DSC1 DSC3 DSG1 DSP DSTN DTD1 DTYMK DUT DYNC1H1 DYNC1I2 DYNC1LI1 DYNLL1 DYNLL2 DYNLRB1 ECH1 ECHS1 ECI1 ECPAS EDC3 EDF1 EEF1A1 EEF1A2 EEF1B2 EEF1D EEF1E1 EEF1G EEF2 EFHD2 EFTUD2 EIF1 EIF1AX EIF1B EIF2A EIF2B1 EIF2B3 EIF2B4 EIF2B5 EIF2S1 EIF2S2 EIF2S3 EIF3A EIF3B EIF3CL EIF3D EIF3E EIF3F EIF3G EIF3H EIF3I EIF3J EIF3K EIF3L EIF3M EIF4A1 EIF4A3 EIF4B EIF4E EIF4G1 EIF4G2 EIF4H EIF5 EIF5A EIF5B EIF6 ELAC2 ELMO2 ELOB ELOC ELOVL1 ELOVL5 ELP1 EMC1 EMD EMG1 EML4 ENAH ENO1 ENO2 EPB41L3 EPHX1 EPPK1 EPRS1 ERAL1 ERH ERLEC1 ERLIN1 ERLIN2 ERO1A ERP29 ERP44 ESD ESYT1 ESYT2 ETF1 ETFA ETFB EVPL EWSR1 EXOSC1 EXOSC2 EXOSC5 EXOSC8 EZR FABP5 FAF1 FAF2 FAIM FAM117A FAM162A FAM91A1 FANCI FARSA FARSB FASN FAT3 FAU FEN1 FERMT2 FH FHL1 FKBP10 FKBP1A FKBP2 FKBP3 FKBP4 FLG FLG2 FLNA FLNB FLNC FNTA FOXRED1 FSCN1 FTO FUBP1 FUBP3 FUS FXR1 G3BP1 G3BP2 G6PD GABPA GALNT2 GAN GANAB GAPDH GAPVD1 GARS1 GART GBF1 GC GCN1 GCSH GDI1 GDI2 GEMIN2 GEMIN4 GEMIN7 GFPT1 GGA1 GGCT GGH GIGYF2 GLA GLO1 GLOD4 GLRX GLRX3 GLS GLUD1 GLUL GMPS GNB1 GNL3 GNPDA1 GNPNAT1 GOLPH3 GON7 GORASP2 GOSR1 GOT1 GOT2 GPHN GPI GPKOW GPRIN3 GPS1 GPX1 GRHPR GRK4 GRK5 GRN GRPEL1 GRSF1 GSDMA GSN GSPT1 GSR GSS GSTK1 GSTM2 GSTM3 GSTO1 GSTP1 GTF2F1 GTF2I GTF3C3 GTPBP1 GUSB GYG1 H1-2 H1-4 H2AC20 H2BC18 HACD3 HACL1 HACL2 HADH HADHA HADHB HARS1 HAT1 HAX1 HBB HCCS HCFC1 HDAC1 HDDC3 HDGF HDGFL2 HDHD5 HDLBP HECTD1 HEXIM1 HIBADH HID1 HIGD1A HINT1 HK1 HLA-B HMBS HMGB1 HMGB2 HMGB3 HMGCS1 HMOX1 HNF1A HNRNPA0 HNRNPA1 HNRNPA2B1 HNRNPA3 HNRNPAB HNRNPC HNRNPD HNRNPDL HNRNPF HNRNPH1 HNRNPK HNRNPM HNRNPR HNRNPU HNRNPUL1 HPRT1 HRNR HSD17B10 HSD17B12 HSD17B4 HSD3B2 HSP90AA1 HSP90AB1 HSP90B1 HSPA1B HSPA2 HSPA4 HSPA4L HSPA5 HSPA6 HSPA8 HSPA9 HSPB1 HSPBP1 HSPD1 HSPE1 HSPH1 HTATSF1 HUWE1 HYOU1 HYPK IARS1 IARS2 IDE IDH2 IDH3A IDH3B IFT52 IGF2BP1 IGF2R IGLL5 IL17RE ILF2 ILF3 IMMT IMPDH2 IPO11 IPO4 IPO5 IPO7 IPO8 IPO9 IQCH IQGAP1 IRF2BP2 IRS4 ISOC1 ISYNA1 ITIH2 IVL JPT2 JUP KARS1 KCMF1 KCP KCTD12 KCTD17 KCTD2 KCTD20 KCTD5 KDELR2 KHDRBS1 KHSRP KIAA1586 KIF11 KIF19 KIF20B KIF5B KIFBP KLC4 KNTC1 KPLCE KPNA1 KPNA2 KPNA3 KPNA4 KPNA6 KPNB1 KPRP KRT12 KRT13 KRT27 KRT31 KRT4 KRT71 KRT74 KRT77 KRT78 KRT80 KRT81 KRT82 KRT85 LAMP2 LANCL2 LAP3 LARP1 LARS1 LBR LCMT1 LDHA LDHB LETM1 LGALS3BP LIN28B LMAN1 LMNA LMNB1 LOC102724023 LONP1 LORICRIN LRPPRC LRRC15 LRRC47 LRRC59 LRRC8B LRRFIP1 LSM12 LSM5 LSM8 LTA4H LUC7L2 LUC7L3 LYPLA1 LYZ MAD2L1 MAGED2 MALSU1 MANF MAP2K1 MAP2K2 MAP4 MAPK1 MAPRE1 MARCKS MARCKSL1 MARS1 MASP1 MAT2A MAT2B MATR3 MBD3 MCCC2 MCFD2 MCM2 MCM3 MCM4 MCM5 MCM6 MCM7 MCMBP MCTS1 MDH1 MDH2 MDN1 ME1 ME2 MEMO1 MESD METAP2 MGST2 MGST3 MIF MLF2 MMS19 MOGS MON2 MORF4L1 MOV10 MOV10L1 MPI MPST MRI1 MRPL1 MRPL10 MRPL11 MRPL12 MRPL17 MRPL18 MRPL22 MRPL24 MRPL37 MRPL38 MRPL4 MRPL42 MRPL44 MRPL46 MRPL47 MRPL49 MRPL50 MRPL52 MRPL53 MRPL54 MRPL55 MRPL58 MRPL9 MRPS11 MRPS17 MRPS18B MRPS22 MRPS28 MRPS30 MRPS31 MRPS34 MRPS35 MRPS7 MRPS9 MSH2 MSH6 MSI1 MSN MST1R MT-ATP6 MT-CO2 MT-ND6 MTA2 MTCH1 MTDH MTHFD1 MTHFD1L MTHFD2 MTPN MTREX MTX2 MUC5AC MUCL1 MYBBP1A MYBPC2 MYDGF MYH10 MYH11 MYH13 MYH9 MYL12B MYL6 MYO6 MYO7B NAA10 NAA15 NAA50 NACA NACA2 NAE1 NAGK NAMPT NANS NAP1L1 NAP1L4 NAPA NARS1 NASP NAXE NCAPD2 NCAPG NCAPH NCCRP1 NDUFA10 NDUFA11 NDUFA13 NDUFA5 NDUFA9 NDUFAB1 NDUFB10 NDUFB3 NDUFB4 NDUFB5 NDUFB9 NDUFS1 NDUFS2 NDUFS3 NDUFS6 NDUFS7 NDUFS8 NDUFV1 NEK2 NEK9 NELFE NF1 NGLY1 NHERF1 NHLRC2 NIT2 NKAPL NLN NME1 NME2 NME4 NMT1 NNT NONO NOP56 NOSIP NPC2 NPEPPS NPLOC4 NPM1 NPM3 NSDHL NSF NSFL1C NSUN2 NT5C3A NTPCR NUCB1 NUCKS1 NUCLEOLIN NUDC NUDCD2 NUDT1 NUDT10 NUDT21 NUDT5 NUFIP2 NUP155 NUP205 NUP210 NUP50 NUP58 NUP93 NUTF2 NXN OAT OCIAD1 OLA1 ORMDL3 OSBPL11 OSGEP OSTC OTUB1 OTUD6B OXA1L P3H1 P4HA1 P4HB PA2G4 PABPC1 PABPC4 PAFAH1B1 PAFAH1B2 PAICS PAIP1 PAK2 PANK4 PARK7 PARP1 PBDC1 PCBP1 PCBP2 PCDH19 PCDHGA7 PCMT1 PCMTD2 PCNA PCNP PCYT1A PDAP1 PDCD5 PDCD6 PDCD6IP PDHA1 PDHB PDIA3 PDIA4 PDIA6 PDLIM1 PDS5A PEBP1 PEF1 PELO PFAS PFDN1 PFDN2 PFDN4 PFDN5 PFDN6 PFKM PFN1 PFN2 PGAM1 PGAM5 PGD PGK1 PGLS PGM2 PGP PGRMC1 PHB1 PHB2 PHF5A PHGDH PHLPP2 PHPT1 PI4K2A PIGR PIGU PIN1 PIN4 PIP PITPNB PKM PKP1 PLAA PLIN3 PLS1 PLS3 PM20D2 PMM2 PMPCA PMPCB PNP PNPT1 POLA1 POLA2 POLE3 POLR1C POLR2H POLRMT POTEJ PPA1 PPA2 PPAT PPIA PPIB PPIF PPIH PPIL1 PPIL4 PPL PPM1B PPM1F PPM1G PPP1CB PPP1R14B PPP1R2B PPP1R8 PPP2CA PPP2R1A PPP2R2A PPP4C PPP4R2 PPP5C PPP6C PPP6R1 PPP6R2 PPP6R3 PPT1 PRDX1 PRDX2 PRDX3 PRDX4 PRDX5 PRDX6 PREP PRIM2 PRKAA1 PRKAG1 PRKAR1A PRKAR2A PRKCSH PRKDC PRKRA PRMT1 PRMT3 PRMT5 PRPF19 PRPF40A PRPF8 PRPH PRPS1 PRPS2 PRPSAP1 PRPSAP2 PRR12 PRRC1 PRRC2C PRSS1 PRSS3 PRXL2A PSAP PSAT1 PSMA1 PSMA2 PSMA3 PSMA4 PSMA5 PSMA6 PSMA7 PSMB1 PSMB2 PSMB3 PSMB4 PSMB5 PSMB6 PSMB7 PSMC1 PSMC2 PSMC3 PSMC4 PSMC5 PSMC6 PSMD1 PSMD10 PSMD11 PSMD12 PSMD13 PSMD14 PSMD2 PSMD3 PSMD4 PSMD6 PSMD7 PSMD8 PSMD9 PSME1 PSME2 PSME3 PSME4 PSMF1 PSPC1 PTBP1 PTGES3 PTK2B PTMA PTMS PTPN1 PTPN11 PTRHD1 PUDP PUF60 PURA PYCR1 PYCR2 PYCR3 PYGB PYM1 QARS1 QPRT RAB10 RAB11A RAB14 RAB1A RAB1B RAB21 RAB2A RAB5C RAB7A RAB8A RAC3 RACK1 RAD23B RALGAPA2 RAN RANBP1 RANBP17 RANBP3 RANBP6 RANGAP1 RAP1B RAP1GDS1 RARS1 RASGRP1 RBBP7 RBM12 RBM25 RBM26 RBM3 RBM39 RBM4 RBM42 RBMX RBP1 RBX1 RCC1 RCC2 RCN1 RCN2 RDX RECQL RET RFC2 RFC5 RHOA RHOC RINL RIOX2 RNF223 RNH1 RNPEP RO60 RPA1 RPA2 RPA3 RPAP3 RPL10 RPL10A RPL11 RPL12 RPL13 RPL13A RPL14 RPL15 RPL17 RPL18 RPL18A RPL19 RPL21 RPL22 RPL23 RPL23A RPL24 RPL26 RPL27 RPL27A RPL28 RPL29 RPL3 RPL30 RPL31 RPL32 RPL34 RPL35 RPL35A RPL36 RPL36AL RPL37A RPL38 RPL4 RPL5 RPL6 RPL7 RPL7A RPL8 RPLP0 RPLP1 RPLP2 RPN1 RPN2 RPRD1B RPS10 RPS11 RPS12 RPS13 RPS14 RPS15 RPS15A RPS16 RPS17 RPS18 RPS19 RPS2 RPS20 RPS21 RPS23 RPS24 RPS25 RPS26 RPS27 RPS28 RPS29 RPS3 RPS3A RPS4X RPS5 RPS6 RPS7 RPS8 RPS9 RPSA RRBP1 RRM1 RRM2 RRP12 RSL1D1 RSRC2 RTCB RTN3 RTN4 RTRAF RUVBL1 RUVBL2 S100A11 S100A14 S100A16 S100A2 S100A6 S100A7 S100A8 S100A9 SACM1L SAE1 SAMHD1 SAMM50 SAR1A SARS1 SARS2 SART3 SBDS SBSN SCAMP1 SCAMP3 SCARB2 SDHA SDHB SDK2 SDR39U1 SEC11A SEC13 SEC22B SEC23A SEC23B SEC23IP SEC24A SEC24C SEC31A SEC61A1 SEC61B SEC63 SEL1L SELENOF SEMG1 SEMG2 SEPHS1 SEPTIN10 SEPTIN11 SEPTIN2 SEPTIN6 SEPTIN7 SEPTIN9 SERBP1 SERINC2 SERPINB10 SERPINB12 SERPINB13 SERPINB3 SERPINB5 SERPINB7 SERPINF1 SERPINF2 SERPINH1 SET SF1 SF3A1 SF3A3 SF3B1 SF3B2 SF3B3 SF3B4 SF3B6 SFN SFPQ SFXN1 SFXN4 SGTA SH3GL1 SH3GLB1 SH3GLB2 SHMT1 SHMT2 SKIC2 SKIC3 SKP1 SLC16A1 SLC1A3 SLC1A5 SLC25A1 SLC25A10 SLC25A11 SLC25A13 SLC25A22 SLC25A24 SLC25A3 SLC25A37 SLC25A4 SLC25A5 SLC25A6 SLC27A4 SLC39A7 SLC3A2 SLC4A4 SLC7A5 SLIRP SLK SMARCAD1 SMARCE1 SMC1A SMC2 SMC3 SMC4 SMS SNAPIN SND1 SNRNP200 SNRNP70 SNRPA SNRPB SNRPB2 SNRPD1 SNRPD3 SNRPE SNRPF SNRPG SNU13 SNX2 SNX6 SOD1 SOWAHB SP9 SPAG7 SPAG9 SPC24 SPRR2D SREK1 SRM SRP14 SRP54 SRP68 SRP72 SRP9 SRPK1 SRPRA SRPRB SRRM1 SRRM2 SRRT SRSF1 SRSF11 SRSF2 SRSF3 SRSF5 SSB SSBP1 SSR1 SSR2 SSRP1 ST13 STAT1 STAU1 STIM2 STIP1 STK25 STK38 STK39 STMN1 STOML2 STRAP STT3A STT3B STX18 STX7 STXBP3 SUB1 SUCLG1 SUCLG2 SUGT1 SULT1A3 SULT1C2 SUMO3 SUPT16H SUPV3L1 SURF4 SYAP1 SYNCRIP SYPL1 TADA2B TAGLN2 TALDO1 TARDBP TARS1 TARS3 TBCA TBCB TBCD TBCE TBL2 TCEA2 TCERG1 TCOF1 TCP1 TECR TEK TELO2 TFEB TFG TFRC TGFBRAP1 TGM1 TGM3 TGM5 THAP5 THOC3 TIA1 TIGAR TIMELESS TIMM13 TIMM23 TIMM44 TIMM50 TIMM8A TKT TLE3 TLN1 TM9SF3 TMA7 TMCO1 TMED10 TMED2 TMED9 TMEM126A TMEM131 TMEM39A TMEM39B TMEM47 TMEM97 TMPO TMPRSS7 TMSB10 TMSB4X TMTC3 TMX1 TNFAIP8 TNPO1 TNPO3 TOMM20 TOMM22 TOMM70 TOR1AIP1 TPD52L2 TPI1 TPM3 TPM4 TPR TPT1 TRANK1 TRAP1 TRAPPC4 TRAPPC5 TRIM23 TRIM25 TRIM28 TRIM29 TRIP13 TRMT1 TRMT10C TRMT112 TRUB1 TSKU TSLIG3B TSN TSNAX TSPAN3 TSPAN6 TSR1 TTC1 TTC13 TTC17 TTLL12 TTN TUBA1A TUBA1C TUBA4A TUBAL3 TUBB TUBB2A TUBB2B TUBB4A TUBB4B TUBB6 TUBG1 TUBGCP2 TUFM TXLNA TXLNG TXN TXNDC12 TXNDC17 TXNDC5 TXNRD1 TYMP TYMS U2AF1 U2AF2 U2SURP UBA1 UBA2 UBA3 UBA5 UBAC1 UBAP2L UBE2D3 UBE2K UBE2L3 UBE2M UBE2N UBE2R2 UBE2S UBE2V1 UBE3C UBQLN1 UBR4 UCHL1 UCHL3 UCHL5 UFD1 UFL1 UGGT1 UGGT2 UMPS UNC45A UPF1 UQCR10 UQCRB UQCRC1 UQCRC2 UQCRH UROD USO1 USP14 USP15 USP5 USP7 USP9X VAC14 VAMP3 VAPB VARS1 VAT1 VBP1 VCL VCP VDAC1 VDAC2 VDAC3 VIM VPS26A VPS29 VPS35 VPS52 VTA1 VWA3B WARS1 WBP2 WDR1 WDR11 WDR12 WDR77 XIAP XIRP2 XPO1 XPO5 XPO7 XPOT XRCC5 XRCC6 XRN2 XTBD1 YARS1 YBX1 YBX3 YTHDF1 YWHAB YWHAE YWHAG YWHAH YWHAQ YWHAZ ZC3H15 ZC3HAV1 ZG16B ZMPSTE24 ZMYM2 ZMYM4 ZNF428 ZNF587B ZNF711 ZNRD2 ZRANB2 ZWILCH ZYX
Column: mmc4.xlsx-TTC17_X3_Flag-Gene_Symbol
Caption: Supporting Table S3

Genes (506): A2ML1 ABCF1 ACACA ACLY ACOT1 ACOT7 ACTB ACTN1 ADAMTS10 ADAR AHCY AHNAK AHSA1 AK2 AKR1B1 ALDH18A1 ALDOA ALDOC AMOT ANXA2 ANXA5 APOD ARF3 ARF4 ARG1 ARGLU1 ARHGDIA ASNS ATIC ATP1A1 ATP5F1A ATP5F1B ATP5F1C AURKAIP1 AZGP1 BCLAF1 BLMH BRAF BUB3 C1QBP CA2 CACYBP CAD CALM1 CALML3 CALML5 CALR CANX CAPZB CASP14 CAT CCT2 CCT3 CCT4 CCT5 CCT6A CCT7 CCT8 CDC7 CDSN CFL1 CHD3 CHD4 CKAP4 CKB CLNS1A CLTC COL1A1 COL1A2 COL3A1 COPB2 COPG1 CRABP2 CRB1 CRTAP CS CSE1L CSN1S1 CSN2 CSN3 CSPP1 CSTF1 CTSV CYB5R3 DARS1 DCD DCXR DDB1 DDOST DDX1 DDX17 DDX21 DDX39A DDX3X DDX46 DDX5 DHX15 DHX30 DHX9 DLD DNAJC3 DPCD DRG1 DSC1 DSG1 DSP EEF1A1 EEF1A2 EEF1G EEF2 EIF2S1 EIF2S3 EIF3B EIF3F EIF3G EIF3I EIF4A1 EIF4A3 EIF4G3 EIF5A2 EIF6 ELAVL1 EMC1 ENO1 EPPK1 EPRS1 ERH ERO1A ERP29 FABP5 FADS2 FASN FAU FBLL1 FHL1 FKBP4 FKBP7 FLG FLG2 FSCN1 FSCN3 FUCA2 GANAB GAPDH GARS1 GART GDI2 GLO1 GLUD1 GLUL GNB4 GOT2 GPI GSDMA GSR GSTP1 GUSB H1-0 H1-2 H1-4 H2AC20 H2BC18 H2BC21 HACD3 HADH HDAC1 HERC2 HLA-A HLA-B HLCS HMGCS1 HNRNPA0 HNRNPA1 HNRNPA2B1 HNRNPA3 HNRNPAB HNRNPCL1 HNRNPD HNRNPH1 HNRNPK HNRNPL HNRNPM HNRNPU HNRNPUL1 HPRT1 HSD17B10 HSP90AA1 HSP90AB1 HSP90B1 HSPA1B HSPA4 HSPA5 HSPA8 HSPA9 HSPB1 HSPD1 HSPE1 IARS1 IARS2 IDH1 IGF2BP1 ILF2 ILF3 IMPDH2 IRS4 ITGB1 IVL JAGN1 JUP KHSRP KIF20B KPLCE KPNB1 KPRP KRT33B KRT34 KRT74 KRT78 KRT81 LAMB1 LAMC1 LAMP1 LARS1 LBR LCN2 LDHA LDHB LGALS3BP LMNB1 LRPAP1 LRPPRC LRRC15 LTA4H LUC7L2 LUC7L3 LYZ MACROH2A1 MAGED2 MAP4 MAT2A MATR3 MCCC1 MCM3 MDH2 MESD MIA3 MIF MRPL19 MRPL35 MRPS31 MT-ATP6 MT-CO2 MTHFD1 MTPN MUC17 MUC19 MUCL1 MYH9 NACA NCCRP1 NES NFAT5 NME2 NONO NOP56 NPM1 NUCLEOLIN NUDC NUDCD2 OAT OLA1 P3H1 P3H4 P4HA1 P4HB PA2G4 PABPC1 PAICS PARK7 PARP1 PC PCBP1 PCCA PCNA PCSK6 PDIA3 PDIA4 PDIA6 PEBP1 PFN1 PGAM1 PGD PGK1 PHB1 PHB2 PHGDH PIP PKM PKP1 PLS3 POF1B POFUT1 POLR2H PPA1 PPAT PPIB PRDX1 PRDX2 PRDX3 PRDX4 PRDX6 PRKCSH PRMT1 PRPF19 PRPF8 PRSS1 PSMA4 PSMA6 PSMA7 PSMB1 PSMB3 PSMB5 PSMB6 PSMC5 PSMD2 PSMD3 PTBP1 PTMA RAB10 RAB7A RAC3 RACK1 RALY RAN RBBP7 RBM39 RBMX RCC2 RCN2 RNH1 RNPS1 RPAP3 RPL11 RPL12 RPL13 RPL13A RPL14 RPL15 RPL17 RPL18 RPL18A RPL19 RPL21 RPL22 RPL23 RPL23A RPL24 RPL26 RPL27 RPL27A RPL28 RPL29 RPL3 RPL30 RPL31 RPL32 RPL34 RPL35A RPL36A RPL37A RPL4 RPL5 RPL6 RPL7 RPL7A RPL8 RPLP0 RPN1 RPN2 RPS10 RPS11 RPS12 RPS13 RPS14 RPS15A RPS16 RPS18 RPS19 RPS2 RPS20 RPS23 RPS24 RPS25 RPS26 RPS27L RPS3 RPS3A RPS4X RPS6 RPS7 RPS8 RPS9 RPSA RRBP1 RSL1D1 RUVBL2 S100A11 S100A14 S100A7 S100A8 S100A9 SBSN SCGB1D2 SDF4 SDHA SEC61A1 SEPTIN2 SERPINB12 SERPINB3 SERPINH1 SFN SFPQ SFXN1 SHMT2 SIL1 SLC16A1 SLC25A11 SLC25A3 SLC25A5 SLC25A6 SLC3A2 SNRNP200 SNRPA SNRPB SNRPD1 SNRPD3 SNRPF SRM SRRM1 SRRM2 SRSF1 SRSF2 SRSF3 SRSF7 SSBP1 SSR4 STMN1 STRAP SUB1 SUGT1 SUPT16H SURF4 SURF6 SYAP1 SYNCRIP TAGLN2 TARDBP TARS1 TBCE TCP1 TFRC TGM1 TGM3 TKT TMED2 TMED9 TMEM263 TMEM33 TMTC3 TOMM40 TPI1 TRAP1 TRIM28 TRRAP TTC13 TTC17 TUBA1B TUBB TUBB2A TUBB4B TUFM TXN TXNDC5 U2AF1L4 UBA1 UBE2D3 UCHL1 UGGT1 UGGT2 UPF1 USP5 VCP VDAC1 VDAC2 VDAC3 VIM WDR12 WDR77 XRCC5 XRCC6 YBX1 YWHAE YWHAG YWHAQ YWHAZ ZG16B
Column: mmc4.xlsx-TTC17_X3_TurboID-Gene_Symbol
Caption: Supporting Table S3

Paper: PMC10783571
